Paper: PMC3875538
Source: Rummagene, which extracts columns of genes from supplementary tables. Genes are given as human symbols even where the study used another organism, and not in the table's order.

Column: pone.0084407.s002.docx-0-Gene
Caption: risk and 48 SNPs associated with advanced inflammation risk at the P ≤ 0.01 (**Table S2**)  Genotype frequencies of SNPs and the associations with advanced hepatic fibrosis or inflammation risk (0.001 < P ≤ 0.01). (DOCX)  Click here for additional data file
Genes (22): AXIN2 CTNNB1 DKK1 DKK2 DKK3 DVL3 FZD1 FZD10 FZD7 FZD8 SFRP1 SFRP2 SOST TBX3 WIF1 WNT11 WNT2B WNT3 WNT4 WNT5A WNT5B WNT7A
